Paper: PMC6603201
Source: Rummagene, which extracts columns of genes from supplementary tables. Genes are given as human symbols even where the study used another organism, and not in the table's order.

Column: fmicb-10-01421.nxml--Chemokines
Caption: pH 4.5 by standard amine coupling method. Recombinant mouse chemokines (R&D Systems, listed in **Table 1**)  Binding profiles of PVNZ-CBPsCXCL1CXCL2CXCL4CXCL10CXCL12CCL2CCL3CCL5CCL19CCL21CCL22XCL1CX3CL1
Genes (12): CCL22, XCL1, CCL21, CCL19, CXCL2, CXCL10, CCL3, CCL5, CXCL1, PF4, CCL2, CXCL12
